Paper: PMC8353694
Source: Rummagene, which extracts columns of genes from supplementary tables. Genes are given as human symbols even where the study used another organism, and not in the table's order.

Column: STM-13-1-03.nxml--Tumor_marker
Caption: diagnostic efficiency of tumor markers and the possibility of their combined use with AFP (**Table 5**)  Indices of diagnostic efficiency of tumor markersAbsence of significant correlation with AFPAFPAFP-L3ANXA2MDKGPC3DCP, PIVKA-IIDKK-1OPNGP73
Genes (7): AFP, ANXA2, DKK1, GOLM1, GPC3, MDK, SPP1
